Paper: PMC5867416 (part 2 of 3)
Source: Rummagene, which extracts columns of genes from supplementary tables. Genes are given as human symbols even where the study used another organism, and not in the table's order.

Column: annrheumdis-2017-212603supp002.xlsx-DiscoveryOAvsNonOADiffExp-EnsemblID
Genes (2320): A2M, AACS, AARD, AATF, ABCA1, ABCA10, ABCA6, ABCA8, ABCC3, ABCG4, ABHD14B, ABHD2, ABHD4, ABO, ABTB1, ABTB3, ACADL, ACBD7, ACKR2, ACLY, ACP3, ACSL5, ACSM3, ACSS1, ACSS3, ACTG1, ADAM11, ADAM15, ADAM32, ADAMTS15, ADAMTS2, ADAMTS3, ADAMTS4, ADAMTS6, ADAMTSL4, ADAT1, ADCK2, ADGRA3, ADGRD1, ADGRG2, ADGRG6, ADGRL1, ADH1C, ADH4, ADH5, ADHFE1, ADIG, ADISSP, ADM, ADM2, ADO, ADORA2A, ADORA2B, ADPRM, ADRA2A, ADRB3, ADTRP, AGAP9, AGBL2, AGMAT, AGPAT2, AGPAT4, AGT, AGTR2, AHCY, AHI1, AIM2, AIP, AJAP1, AJUBA, AK4, AKAP1, AKAP12, ALDH18A1, ALDH1L1, ALDH2, ALDH3A1, ALDH4A1, ALKAL2, ALKBH7, ALOX12, ALPK2, ALPK3, ALPL, ALX4, AMBN, AMDHD1, AMDHD2, AMIGO2, AMN, AMOTL1, AMT, AMTN, ANGPTL1, ANGPTL2, ANGPTL4, ANGPTL5, ANGPTL6, ANGPTL7, ANK2, ANKH, ANO1, ANOS1, ANP32B, ANTXRL, ANXA2R, ANXA8, ANXA8L1, AOC2, APCDD1, APLP1, APOBEC3A, APOBEC3B, APOBEC3G, APOC2, APOD, APOLD1, APRT, AQP1, AQP3, AQP5, AQP6, AQP7B, AQP9, ARFGEF3, ARHGAP19, ARHGAP20, ARHGAP25, ARHGAP27, ARHGAP28, ARHGAP39, ARHGAP4, ARHGAP45, ARHGEF37, ARID5A, ARID5B, ARK2C, ARL10, ARL4C, ARL6, ARMC3, ARRB2, ARRDC2, ARRDC3, ARSB, ARSF, ARSJ, ARSL, ASB13, ASB18, ASCL1, ASF1B, ASIC1, ASIC2, ASIC4, ASIP, ASPA, ASPN, ASS1, ASTE1, ATCAY, ATF3, ATG9B, ATOH8, ATP10A, ATP1B1, ATP1B2, ATP2A3, ATP2B4, ATP5MC2, ATP5MG, ATP6V0A4, ATP6V1B2, ATRN, ATRNL1, AURKB, AVIL, AXIN2, AZGP1, B3GALT1, B3GAT2, B4GALNT3, B4GALT6, BAALC, BACC1, BACE2, BAIAP2L2, BAMBI, BATF, BAZ1A, BBS12, BCAT2, BCL2A1, BCL2L11, BCL2L12, BCL3, BCL6, BCO2, BCR, BDH1, BEND7, BEST1, BEX1, BEX2, BFSP1, BFSP2, BGLAP, BGN, BICDL2, BLK, BLVRB, BMAL1, BMP3, BMP6, BMP8B, BNC2, BPI, BPNT2, BRI3, BST1, BTBD16, BTC, BTF3, BTG2, BZW2, C10orf105, C11orf24, C11orf52, C12orf57, C12orf60, C14orf93, C15orf62, C19orf38, C1GALT1C1, C1GALT1C1L, C1QTNF12, C1QTNF2, C1QTNF3, C1orf115, C1orf167, C1orf74, C1orf87, C2CD4B, C2orf72, C3, C3orf52, C3orf70, C8B, C8orf82, C9orf152, C9orf72, CA12, CA5B, CA9, CACNA1D, CACNA1E, CACNA1H, CACNA1I, CACNA2D1, CACNB2, CADM3, CALB1, CALCA, CAMK2B, CAMLG, CAP2, CAPN6, CASP1, CASP10, CASP4, CASZ1, CATSPER3, CATSPERT, CBLN4, CBX5, CCBE1, CCDC116, CCDC136, CCDC154, CCDC169, CCDC17, CCDC180, CCDC3, CCDC7, CCDC71L, CCDC80, CCDC85A, CCDC9, CCHCR1, CCKAR, CCL2, CCL20, CCN3, CCN5, CCN6, CCNB1, CCNB1IP1, CCNB3, CCND3, CCNG1, CCNG2, CCNI, CCPG1, CCR10, CCR7, CCRL2, CD109, CD14, CD163, CD1D, CD24, CD300E, CD4, CD40, CD48, CD52, CD55, CD68, CD79B, CDC20, CDC25A, CDC42BPG, CDC42EP1, CDC42EP4, CDC50A, CDCA5, CDCA7L, CDCA8, CDH10, CDH19, CDHR1, CDHR4, CDK2AP1, CDK2AP2, CDKN1A, CDKN1B, CDKN2A, CDON, CDS1, CDT1, CDX1, CEACAM1, CEACAM4, CEBPB, CEBPD, CELF6, CELSR1, CELSR3, CEMIP2, CENPH, CENPI, CENPM, CENPN, CENPW, CENPX, CEP19, CEP72, CERS1, CES4A, CFAP46, CFAP90, CFAP96, CFI, CFP, CGREF1, CHAC2, CHAD, CHADL, CHAF1A, CHAF1B, CHCHD5, CHD1L, CHD5, CHD9, CHI3L1, CHLSN, CHPF2, CHRM4, CHST10, CHST2, CHST3, CHST4, CHST6, CHST7, CIDEC, CIITA, CILK1, CILP, CILP2, CIMIP2B, CIMIP2C, CISH, CITED2, CITED4, CIZ1, CKS2, CLASP2, CLCN5, CLCNKA, CLCNKB, CLDN5, CLDND2, CLEC10A, CLEC18B, CLEC3A, CLEC3B, CLIC1, CLP1, CLTA, CMTM8, CMTR2, CNGB1, CNMD, CNN2, CNNM1, CNTN1, CNTN2, CNTN4, CNTN6, CNTNAP2, COCH, COL10A1, COL11A1, COL13A1, COL15A1, COL16A1, COL23A1, COL25A1, COL26A1, COL2A1, COL3A1, COL5A1, COL5A2, COL6A6, COL7A1, COL9A1, COL9A2, COL9A3, COLGALT2, COMP, COPG2, CORO1A, CORO6, COX4I1, COX5B, COX7A2L, COX7C, CPA6, CPLANE2, CPNE4, CPNE6, CPO, CPQ, CPT1C, CPXM1, CR1, CRACD, CRACDL, CRB2, CREB3L1, CREB3L2, CRHR1, CRIP1, CRIPTO, CRLF1, CROCC2, CRPPA, CRTAC1, CRY1, CSDC2, CSF3R, CSGALNACT1, CSKMT, CSMD1, CSMD2, CSN1S1, CSNK2A2, CSPG5, CSRNP1, CST7, CTHRC1, CTNNA2, CTNNA3, CTNND2, CTSB, CTSF, CTSL, CTXN1, CXADR, CXCL14, CXCL2, CXCL3, CXCL8, CXCR5, CYB5R4, CYP26A1, CYP27B1, CYP27C1, CYP2A6, CYP2C8, CYP39A1, CYP3A5, CYP4B1, CYP4F11, CYP51A1, CYSLTR1, CYTH2, DACH1, DACT2, DAPK2, DAZL, DBNDD1, DBP, DCAF12L2, DCC, DCHS1, DCHS2, DCXR, DDAH1, DDIT3, DDIT4, DDIT4L, DDN, DDT, DDX54, DEF6, DEPP1, DES, DGKK, DHRS11, DHRS2, DHRS9, DHRSX, DIO2, DIO3, DIRAS3, DKK1, DKK2, DKK3, DLGAP2, DLGAP3, DLL3, DLX5, DLX6, DMAC2L, DMBT1, DMP1, DMRTA1, DNAH12, DNAH9, DNAI7, DNAJC10, DNAJC22, DNAJC28, DNER, DNM1, DOC2B, DOCK7, DOCK8, DOCK9, DOK1, DPF1, DPT, DRC1, DRC5, DRP2, DSCAML1, DSE, DSEL, DSN1, DST, DTNBP1, DUOX2, DUSP14, DUSP15, DUSP19, DUSP2, DUSP23, DUSP5, DYNLT2, DYSF, DZIP1L, E2F1, EBF1, EBP, EBPL, ECI1, ECM2, ECRG4, ECSIT, EDA, EDEM3, EDIL3, EDN2, EEF1A1, EEF1B2, EEF1D, EEF1G, EEF2, EEIG2, EEPD1, EFHC2, EFNA1, EFNB2, EFNB3, EFR3B, EGF, EGR3, EHD3, EHF, EHMT2, EIF1, EIF3C, EIF3CL, EIF3D, EIF3F, EIF3G, EIF3H, EIF3I, EIF3K, EIF3M, EIF4A1, EIF4B, EIF4EBP1, EIF4EBP2, EIF4EBP3, ELF3, ELL2, ELOVL3, ELOVL4, ELOVL7, EMILIN2, EMILIN3, EML1, ENC1, ENDOU, ENKUR, ENOX1, ENPP2, ENTPD7, EPDR1, EPHA2, EPHA7, EPHB3, EPO, EPYC, ERBB4, ERICH1, ERICH3, ERMP1, ERP27, ERRFI1, ERVMER34-1, ERVW-1, ESR2, ESRP2, ETHE1, ETNPPL, ETV7, EVA1C, EVI2A, EVX1, EXO1, EXTL1, EXTL2, EZH1, F13A1, F2, F5, FABP4, FADS2, FAIM2, FAM107B, FAM133A, FAM162A, FAM169A, FAM171A1, FAM174B, FAM180B, FAM221B, FAM234B, FAM3B, FAM43B, FAM86B1, FANCE, FANCI, FAP, FAT1, FAT2, FAU, FAXDC2, FBL, FBLN1, FBLN5, FBLN7, FBXL15, FBXO32, FBXO43, FCGBP, FCGR2A, FCGR3B, FCMR, FCN1, FCN2, FCN3, FCRL6, FDCSP, FDXR, FGF1, FGF11, FGF14, FGF18, FGF2, FGF22, FGFBP2, FGFR1, FGFR3, FGGY, FGL1, FHIP2A, FHL1, FIBCD1, FIBIN, FKBP14, FLOT2, FLRT1, FLT1, FLT4, FMO1, FMO2, FMOD, FN1, FNBP1, FNDC1, FNDC10, FOLR1, FOSB, FOSL1, FOSL2, FOXA2, FOXA3, FOXB1, FOXF1, FOXI2, FOXL1, FOXN3, FOXO3, FPGS, FPR1, FPR2, FREM1, FRK, FRMPD3, FRMPD4, FSIP2, FST, FSTL3, FTCDNL1, FTL, FUT4, FXYD2, FXYD6, FXYD7, FZD1, FZD10, FZD5, FZD7, FZD8, G0S2, GAB2, GABARAP, GABRA4, GABRE, GABRG3, GADD45A, GADD45B, GADD45G, GAL3ST1, GALNT14, GALNT15, GALNT16, GALNT17, GALNT18, GALNT9, GAS1, GASK1A, GATA6, GBE1, GBGT1, GBP1, GBP2, GBP5, GCDH, GCGR, GCH1, GCHFR, GCNA, GCNT1, GCOM1, GDF1, GDF10, GDF15, GDF5, GFER, GFPT2, GFRA2, GH1, GINS2, GINS3, GIPC2, GJA3, GJA5, GJB2, GK5, GKAP1, GLB1L3, GLCE, GLDN, GLI3, GLRB, GLRX, GLS, GLT1D1, GLT8D2, GLUL, GMFG, GNA14, GNG2, GNMT, GOLGA7B, GOLGA8A, GOLM2, GOLT1A, GPHA2, GPM6B, GPR155, GPR156, GPR162, GPR179, GPR180, GPR19, GPR3, GPR39, GPR68, GPRIN1, GPSM2, GPT2, GPX2, GPX3, GPX4, GRAMD2A, GRAP, GREM1, GREM2, GRIA2, GRIA3, GRIK1, GRIK3, GRIK4, GRIN2A, GRIN2C, GRIN2D, GRIP2, GRM6, GRM7, GSG1L, GTPBP6, GTSE1, GUCY1A1, GUSB, GYG2, GYPC, GYPE, H1-10, H1-2, H1-4, H2AC15, H2AJ, H2BC12L, H2BC21, H3-3B, H3C10, H4C11, H4C14, HAGHL, HAP1, HAPLN1, HARBI1, HAS2, HBEGF, HBZ, HCAR1, HCRTR2, HCST, HDAC7, HDAC9, HDX, HERC5, HESX1, HEY1, HGFAC, HHAT, HHIP, HHIPL1, HHIPL2, HHLA2, HIF3A, HILPDA, HINT1, HIVEP1, HK1, HK2, HLF, HLX, HMGA1, HMGB2, HMOX1, HNF1A, HOMER1, HOMER2, HOOK2, HOXA13, HOXB2, HOXD11, HOXD13, HPN, HRH2, HS1BP3, HS6ST3, HSCB, HSD11B1, HSD17B11, HSD17B14, HSF1, HSPB6, HSPE1-MOB4, HTN1, HTR2B, HTRA1, HTRA3, HUS1B, HYCC2, IARS1, IBSP, IBTK, ICAM1, ICAM4, IDUA, IFIT1, IFITM10, IFITM2, IFITM3, IFNE, IFT70B, IGBP1, IGF2, IGFBP1, IGFBP5, IGFBP6, IGFBP7, IGFLR1, IGIP, IGLON5, IGSF3, IGSF9B, IHH, IKBIP, IL10, IL12RB2, IL15RA, IL17B, IL18BP, IL20RB, IL27RA, IL31RA, IL33R, IL6, IL6R, IMPA2, IMPDH2, IMPG2, INAFM1, INCA1, ING1, INHBA, INHBB, INMT, INPP5F, INS-IGF2, INSC, INSIG2, INTS6L, IPPK, IQSEC1, IQSEC3, IRF1, IRF2BP2, IRF2BPL, IRF4, IRF5, IRF8, IRS2, ISG20, ISLR2, ISM1, ISM2, ITFG1, ITGB4, ITGB6, ITGBL1, ITIH5, ITIH6, ITM2A, ITM2B, ITM2C, ITPKC, ITPR2, ITPRID1, ITPRIP, ITSN1, IZUMO4, JADE1, JAK3, JAKMIP2, JAML, JUN, JUP, KANK3, KBTBD6, KBTBD7, KCNA1, KCNA2, KCNAB2, KCNC3, KCND3, KCNE1, KCNE5, KCNG2, KCNH2, KCNH3, KCNK15, KCNK3, KCNMB4, KCNN3, KCNN4, KCNQ3, KCNQ5, KCNS1, KCTD4, KDELR3, KDM7A, KIAA0513, KIAA1549, KIAA1549L, KIAA1755, KIAA2012, KIF11, KIF13B, KIF1A, KIF21B, KIF26A, KIF2C, KIF5A, KIF5C, KIFBP, KIRREL2, KIT, KL, KLC3, KLF10, KLF11, KLF15, KLF5, KLF7, KLF9, KLHL10, KLHL15, KLHL29, KLHL3, KLK1, KLK10, KLRD1, KRT19, L1TD1, LAMC2, LAMC3, LAYN, LBP, LCLAT1, LCN2, LCTL, LDHC, LDHD, LDLRAD2, LDLRAD4, LETM2, LETMD1, LFNG, LGALS12, LGALS4, LGI1, LGR4, LGR5, LGR6, LHFPL2, LHFPL6, LHPP, LIAS, LIF, LIG1, LILRA5, LIMS3, LIMS4, LIN7A, LIPG, LIPJ, LIX1, LMBRD2, LMCD1, LMNB1, LMNB2, LMO1, LMTK1, LMTK3, LMX1B, LNP1, LOC102724428, LONRF3, LOXL2, LOXL3, LOXL4, LPAR4, LPCAT2, LRFN4, LRG1, LRIT3, LRP12, LRP2BP, LRP4, LRRC2, LRRC24, LRRC25, LRRC36, LRRC3C, LRRC43, LRRC66, LRRC70, LRRC8D, LRRN1, LRRN2, LRRN3, LRRTM2, LSAMP, LSMEM1, LSP1, LTB4R, LTB4R2, LTBP1, LTF, LUC7L2, LUM, LVRN, LY6D, LYL1, LYRM1, M1AP, MAB21L2, MACROD1, MAD2L1, MAD2L2, MADCAM1, MAFF, MAGED1, MAGED4B, MAK, MALL, MAMDC2, MAML3, MAN1C1, MAOA, MAP3K12, MAP3K21, MAP3K8, MAP4K4, MAP6D1, MAP9, MAPK11, MAPK12, MAPK13, MAPK15, MARCHF3, MARCKSL1, MARS2, MATCAP1, MATN2, MATN3, MATN4, MBOAT1, MBOAT7, MBP, MCF2L2, MCM5, MCM7, MCOLN2, MCOLN3, MCRIP1, MCTS2, MDFI, MDFIC, MDGA1, MDH1B, MDK, MED12L, MED16, MED23, MEDAG, MEGF10, MEI4, MEIOC, MELTF, MEPE, MERTK, METRNL, METTL27, MFAP2, MFAP3L, MGARP, MGAT3, MGMT, MGP, MGST1, MGST2, MIA, MICALL2, MICB, MIDN, MINPP1, MIS18A, MKNK2, MLH3, MLIP, MLLT11, MLXIPL, MMP1, MMP10, MMP14, MMP16, MMP17, MMP2, MMP23B, MMP25, MMP3, MMP7, MNS1, MOB3B, MORN1, MPL, MPND, MPST, MPZ, MPZL2, MPZL3, MRAP2, MRC2, MRGPRF, MROH6, MROH8, MRPL21, MRPL41, MRPL53, MRPL54, MRPS24, MSRB1, MSTN, MT1A, MT1E, MT1F, MT1G, MT1H, MT1M, MT1X, MT2A, MTCL3, MTFP1, MTHFD2, MTTP, MUC12, MUSTN1, MX1, MXD3, MXI1, MXRA5, MYADM, MYBL2, MYBPH, MYC, MYCBP, MYL10, MYL11, MYL5, MYLK4, MYO16, MYO3A, MYO7A, MYOC, MYORG, MYOT, MYRFL, MYZAP, MZT2A, MZT2B, N4BP2L1, NAALADL2, NABP1, NACA, NAMPT, NANOS1, NAPEPLD, NAPRT, NAT2, NBEA, NCAM1, NCKAP1L, NCOA7, NDNF, NDP, NECAB3, NECTIN4, NEFH, NELL1, NELL2, NET1, NEURL2, NEURL3, NFASC, NFAT5, NFATC1, NFATC2, NFE2L3, NFIL3, NFKBIA, NGEF, NGF, NHEJ1, NHERF2, NHLRC1, NHLRC3, NHSL1, NICN1, NIM1K, NINJ2, NIPAL4, NKD1, NKTR, NKX3-2, NLGN3, NLGN4X, NLRP1, NME2, NME5, NMNAT3, NMT1, NMUR1, NNMT, NOA1, NOD2, NOG, NOP53, NOPCHAP1, NOTCH1, NOTUM, NOX4, NPAS2, NPC2, NPHS2, NPL, NPM1, NPTX1, NPY1R, NPY2R, NR1D1, NR1D2, NR4A1, NR4A3, NRCAM, NRG2, NRGN, NRIP2, NRK, NRN1L, NRXN1, NRXN2, NRXN3, NSA2, NSG2, NSMCE2, NT5C, NTHL1, NUAK2, NUCB2, NUDT1, NUDT14, NUDT18, NUDT2, NUDT7, NUP210, NUPR1, NUSAP1, NXPE4, NXPH1, NXPH4, NYNRIN, OAF, OAT, OCM, ODAM, ODC1, OGN, OLFM1, OMD, OPRL1, OR2A7, OR51E2, OSM, OXA1L, OXGR1, P2RX1, P2RX5, P2RY14, P2RY6, P3H2, P3H3, P3H4, P4HA1, P4HA2, P4HA3, PABPC1, PABPC3, PABPC4, PAEP, PAFAH2, PAIP2B, PALMD, PAM, PANX2, PAOX, PAPSS1, PAPSS2, PAQR3, PAQR4, PAQR9, PARP15, PARS2, PARVB, PAWR, PAX1, PCBD1, PCBP3, PCDH11X, PCDH12, PCDH17, PCDHAC1, PCDHB15, PCLAF, PCOLCE, PCSK1, PCSK1N, PCSK2, PDE1B, PDE2A, PDE4B, PDE4C, PDGFC, PDGFRB, PDIA5, PDK1, PDK3, PDK4, PDLIM3, PDZD4, PDZK1, PDZK1IP1, PDZRN4, PEBP4, PEG3, PENK, PER1, PER2, PER3, PERM1, PFDN5, PFKFB4, PFKP, PGBD1, PGF, PGK1, PGLS, PGPEP1, PHB2, PHC2, PHF1, PHKG1, PHLDB3, PHOSPHO1, PHTF2, PID1, PIERCE2, PIGA, PIGW, PIGZ, PIK3CD, PIK3R6, PILRA, PIM1, PIM3, PINX1, PITX1, PITX3, PKD2L1, PKHD1L1, PKM, PLA2G2A, PLA2G2C, PLA2G4A, PLA2G7, PLAAT3, PLAAT4, PLAAT5, PLAC1, PLBD1, PLCD3, PLCH1, PLCH2, PLCL2, PLCXD3, PLD6, PLEKHA1, PLEKHA6, PLEKHB1, PLEKHF1, PLEKHM1, PLEKHO1, PLEKHS1, PLIN1, PLIN2, PLIN4, PLIN5, PLK3, PLOD1, PLOD2, PLPP4, PMEL, PMM1, PNCK, PNMA8A, PNPLA2, PNPLA7, PNRC1, POC1A, PODN, PODNL1, PODXL2, POFUT4, POGLUT1, POGLUT2, POLR1E, POPDC1, POPDC2, POU5F1B, POU5F2, PPARG, PPEF2, PPFIA4, PPIC, PPL, PPM1L, PPP1R14C, PPP1R15A, PPP1R17, PPP1R36, PPP1R9A, PPP3CA, PQBP1, PRAG1, PRAMEF14, PRC1, PRDM16, PRDX4, PREX1, PRF1, PRIMA1, PRKAR2B, PRKCA, PRKCZ, PRKD1, PRKG1, PRLR, PROX1, PROX2, PRPH2, PRR13, PRR16, PRR5-ARHGAP8, PRRG1, PRSS35, PRSS54, PSCA, PSMB8, PSMB9, PSORS1C1, PSTPIP1, PTCH2, PTGER3, PTGES, PTK2B, PTK6, PTN, PTP4A3, PTPN3, PTPN5, PTPRCAP, PTPRN, PTPRZ1, PTRH1, PTTG1, PTX3, PWWP3B, PXMP2, PXYLP1, PYDC1, PYGO1, PYY, R3HDML, RAB11FIP4, RAB15, RAB37, RAB38, RAB39B, RAB3IP, RAB40A, RAB4A, RACGAP1, RACK1, RAD18, RAD51AP2, RALGAPA2, RALGPS1, RAMP3, RANBP3L, RANBP6, RAP1GAP, RAPGEF3, RAPGEF4, RAPH1, RARB, RASGRP1, RASL11B, RASSF5, RBAK-RBAKDN, RBM3, RBP5, RBP7, RCAN1, RCC1, RCN2, RCOR2, RCSD1, RECQL4, REEP1, RELB, RELN, REM2, RFC2, RFC5, RFX3, RGPD8, RGS10, RGS11, RGS13, RGS20, RGS6, RGS7BP, RGS9, RGS9BP, RHOB, RHOBTB3, RHOJ, RIMKLA, RIMS1, RIMS2, RIPK4, RIPOR2, RIPOR3, RIPPLY2, RLBP1, RMND1, RNASEH2A, RND1, RNF125, RNF144B, RNF157, RNF180, RNF19A, RNF39, ROBO2, RORC, RPL10, RPL10A, RPL11, RPL12, RPL13, RPL13A, RPL14, RPL15, RPL17, RPL18, RPL18A, RPL19, RPL21, RPL22, RPL22L1, RPL23, RPL23A, RPL24, RPL26, RPL27, RPL27A, RPL28, RPL29, RPL3, RPL30, RPL31, RPL32, RPL34, RPL35, RPL35A, RPL36, RPL36A, RPL36A-HNRNPH2, RPL36AL, RPL37, RPL37A, RPL38, RPL39, RPL4, RPL41, RPL5, RPL6, RPL7, RPL7A, RPL8, RPLP0, RPLP1, RPLP2, RPS10, RPS11, RPS12, RPS13, RPS14, RPS15, RPS15A, RPS16, RPS17, RPS18, RPS19, RPS2, RPS20, RPS21, RPS23, RPS24, RPS25, RPS26, RPS27, RPS27A, RPS28, RPS29, RPS3, RPS3A, RPS5, RPS6, RPS6KA6, RPS7, RPS8, RPS9, RPSA, RPTN, RPUSD4, RRAGD, RRAS, RSL1D1, RSL24D1, RTKN, RTL3, RTN2, RUMY1, RYR1, S100A14, S100A16, S100A3, S100A4, S100A9, S100P, SACM1L, SAE1, SAMD11, SAMD12, SAMD4A, SAMD4B, SAP25, SAT2, SBSN, SBSPON, SCD, SCG5, SCIMP, SCML2, SCML4, SCN1A, SCN1B, SCN2B, SCNN1A, SCRG1, SCUBE2, SCUBE3, SDC1, SDC4, SDCBP2, SDK2, SDR42E2, SEMA3A, SEMA3D, SEMA3E, SEMA6D, SEPTIN1, SEPTIN11, SERPINA1, SERPINA2, SERPINA5, SERPINI1, SERPINI2, SERTAD1, SERTAD4, SESN1, SEZ6L, SF3A2, SFT2D2, SGCA, SGCG, SGF29, SGIP1, SGK1, SGPP2, SGTA, SH2B2, SH2D1A, SH2D5, SH3BP5, SH3BP5L, SH3GL3, SH3RF2, SHB, SHC4, SHCBP1, SHF, SHISA2, SHISA3, SHISA9, SHISAL2B, SIGLEC7, SIM2, SIRT4, SIRT7, SIX3, SKIL, SLC10A6, SLC11A1, SLC14A2, SLC15A2, SLC15A3, SLC16A1, SLC16A10, SLC16A3, SLC19A2, SLC1A4, SLC20A1, SLC22A11, SLC22A16, SLC22A17, SLC22A23, SLC25A25, SLC25A29, SLC25A37, SLC25A53, SLC25A6, SLC26A2, SLC27A2, SLC28A1, SLC29A1, SLC2A12, SLC2A3, SLC2A5, SLC2A9, SLC30A2, SLC30A7, SLC35B2, SLC35B4, SLC35D1, SLC35D2, SLC35G2, SLC37A1, SLC39A11, SLC39A8, SLC3A2, SLC41A2, SLC43A1, SLC43A2, SLC4A11, SLC6A12, SLC6A15, SLC6A16, SLC6A20, SLC6A4, SLC6A9, SLC7A8, SLC7A9, SLC8A3, SLCO2A1, SLFN5, SLIT1, SLITRK3, SLITRK6, SLN, SLPI, SMARCAD1, SMDT1, SMIM1, SMIM26, SMIM29, SMIM3, SMIM5, SMOC1, SMOC2, SMOX, SMPD3, SNAP91, SNAPC2, SNN, SNORC, SNPH, SNRPA, SNRPD2, SNX22, SOAT2, SOCS1, SORCS2, SOST, SOX11, SOX13, SOX5, SOX8, SP110, SP7, SPAG17, SPAG5, SPAG6, SPARC, SPATA2, SPATA31H1, SPC24, SPDEF, SPHK1, SPINT1, SPINT2, SPOCD1, SPOCK1, SPON1, SPSB2, SPSB3, SPSB4, SPTB, SPTSSB, SQLE, SQOR, SQSTM1, SRCIN1, SRPX2, SSBP3, SSC5D, SSH3, SSPN, SSTR2, SSX2IP, ST20-MTHFS, ST3GAL5, ST6GALNAC5, ST8SIA6, STAC2, STAMBPL1, STAP2, STARD8, STC1, STC2, STEAP2, STEAP3, STEAP4, STK26, STK32A, STK32C, STK38L, STS, STX3, STXBP2, STYXL2, SULF1, SULF2, SULT1C2, SUN2, SUPT20HL1, SUSD2, SUSD4, SYCP2, SYF2, SYN2, SYNDIG1L, SYNE2, SYNE3, SYNGR2, SYNGR3, SYPL2, SYS1, SYT12, SYT13, SYT17, SYT4, SYT6, SYT8, SYTL3, SYTL4, TAC1, TACR2, TACSTD2, TAF10, TAF1A, TAF4, TAFA1, TAFA3, TAFA4, TANC2, TAP1, TAP2, TARBP1, TBC1D10A, TBC1D2, TBC1D24, TBC1D2B, TBKBP1, TCAF2, TCEAL5, TCF7, TCP11, TENM2, TENT5A, TET1, TEX38, TF, TFAP2C, TFCP2L1, TFPI, TFR2, TFRC, TGFA, TGFB3, TGFBI, TGFBR1, TGFBR3L, TGM1, THADA, THBS1, THBS3, THBS4, THG1L, THRA, THSD1, THSD4, TIAM1, TIAM2, TICAM2, TICRR, TIMP4, TIPARP, TK1, TKT, TLCD3A, TLCD4-RWDD3, TLR4, TLR6, TM7SF2, TM7SF3, TMC2, TMEM120A, TMEM131L, TMEM132B, TMEM132E, TMEM140, TMEM141, TMEM151A, TMEM151B, TMEM160, TMEM169, TMEM171, TMEM176A, TMEM176B, TMEM18, TMEM181, TMEM200B, TMEM238, TMEM253, TMEM255A, TMEM256, TMEM26, TMEM273, TMEM31, TMEM45A, TMEM59L, TMEM63C, TMEM64, TMEM74, TMEM87B, TMEM92, TMEM97, TMOD1, TMPRSS4, TMSB10, TMT1B, TNC, TNFAIP2, TNFAIP3, TNFAIP6, TNFRSF11B, TNFRSF12A, TNFRSF1B, TNFRSF6B, TNFRSF8, TNFSF11, TNFSF12, TNFSF13B, TNFSF15, TNK2, TNN, TNNC1, TNNI2, TNNT3, TNP1, TNR, TOB1, TOGARAM1, TOM1L1, TOMM7, TONSL, TOP1MT, TOR1AIP2, TOX2, TPD52, TPPP3, TPT1, TPX2, TRAIP, TRAPPC2L, TRAPPC6A, TRHDE, TRIB3, TRIM23, TRIM65, TRIP13, TRIR, TRPM3, TRPM8, TRPV4, TSC22D3, TSGA10, TSNARE1, TSPAN11, TSPAN13, TSPAN14, TSPAN2, TSPAN5, TSPAN6, TSTD2, TTC16, TTC34, TTC36, TTC9, TTLL9, TTYH3, TUBB2A, TUBB2B, TULP4, TUSC3, TWIST2, TXNIP, UACA, UBA52, UBALD2, UBASH3B, UBE2R2, UBXN1, UCMA, UCP2, UFSP1, UGGT2, UGP2, ULBP1, ULBP2, ULBP3, UNC13D, UNC5A, UNC5C, UPK1B, UPP1, UROC1, USH1C, USP2, USP6NL, UXT, VAT1L, VEPH1, VIM, VIPR1, VLDLR, VMO1, VNN2, VPS13A, VPS51, VSIG1, VSTM4, VSTM5, VSX1, VWA1, VWC2, VWCE, WDR13, WDR5B, WDR86, WDR93, WFDC1, WFDC3, WFIKKN1, WFIKKN2, WIF1, WNT16, WNT4, WNT7B, WNT9A, XDH, XKR8, XYLT1, YDJC, YIPF7, YJEFN3, YPEL1, ZBED6, ZBTB16, ZBTB18, ZBTB3, ZC3H12A, ZC3HAV1L, ZDBF2, ZDHHC12, ZDHHC20, ZDHHC21, ZFAND5, ZFP3, ZFP36, ZFP36L2, ZFR2, ZIC1, ZIC4, ZMYM2, ZNF107, ZNF14, ZNF185, ZNF2, ZNF223, ZNF273, ZNF277, ZNF280B, ZNF296, ZNF30, ZNF33B, ZNF365, ZNF367, ZNF385A, ZNF391, ZNF423, ZNF442, ZNF449, ZNF469, ZNF480, ZNF487, ZNF524, ZNF541, ZNF555, ZNF580, ZNF667, ZNF680, ZNF703, ZNF704, ZNF711, ZNF718, ZNF763, ZNF771, ZNF827, ZNF835, ZNF843, ZNF93, ZNF99, ZSCAN31, ZSWIM3, ZSWIM5, ZYX

Column: annrheumdis-2017-212603supp008.docx-0-gene_name
Genes (47): ABCA5, AMT, CCL28, CD28, CD33, CD84, CD86, CRIM1, CTSZ, CYGB, CYTIP, DCC, DDAH1, DDR2, FCER1A, FCGR2B, FERMT3, GNA15, GPR75, HLA-DPB1, IGSF6, IL16, ITGAM, ITGAX, KCNMB1, KYNU, LAPTM5, LCP1, LCP2, LILRB5, LST1, MARCO, MSR1, MX2, NCF2, NCF4, NCKAP1L, PECAM1, PLA2R1, PLEK, PLSCR4, RHOJ, SELPLG, SIGLEC10, SLC44A2, TREM1, ZNF134

Column: annrheumdis-2017-212603supp008.docx-0-EnsemblID
Genes (46): ABCA5, AMT, CCL28, CD28, CD33, CD84, CD86, CRIM1, CTSZ, CYGB, CYTIP, DCC, DDAH1, DDR2, FCER1A, FCGR2B, FERMT3, GNA15, GPR75, HLA-DPB1, IGSF6, IL16, ITGAM, ITGAX, KCNMB1, KYNU, LAPTM5, LCP1, LCP2, LILRB5, MARCO, MSR1, MX2, NCF2, NCF4, NCKAP1L, PECAM1, PLA2R1, PLEK, PLSCR4, RHOJ, SELPLG, SIGLEC10, SLC44A2, TREM1, ZNF134

Column: annrheumdis-2017-212603supp006.docx-0-Gene
Genes (45): ACAN, ADAMTSL2, C4BPA, CCN4, CCN5, CHAD, CHADL, CLEC3B, COL14A1, COL1A1, COL1A2, COL4A1, COL4A2, COL6A1, COL6A2, COL6A3, COL9A1, COL9A2, CRTAC1, CYTL1, DKK3, ECM1, EMILIN1, GPNMB, LAMA2, LAMA4, LAMB1, LAMC1, MGP, POSTN, PRELP, RUNX2, SFRP1, SOX9, SP7, SPARCL1, SPP1, TGFBI, THBS2, TIMP3, TNC, TNFAIP6, TNFSF11, VCAN, WIF1
